Paper: PMC5240960
Source: Rummagene, which extracts columns of genes from supplementary tables. Genes are given as human symbols even where the study used another organism, and not in the table's order.

Column: pone.0170312.s002.doc-0-Gene
Caption: mRNA in MSCs and HOBs, cDNA was used for real-time PCR with gene-specific primers (**S1 Table**)  Primer sequences used for Real-time PCR analysis of gene expression.(DOC)  Click here for additional data file
Genes (13): ACAN, BGLAP, COL2A1, COMP, GAPDH, ITGA1, ITGA2, ITGA5, ITGAV, ITGB1, ITGB3, RUNX2, SOX9
